Paper: PMC7603351
Gene lists read by software from the paper's tables and supplementary files (Rummagene). Names were converted to human gene symbols, whatever the organism studied; row order is not kept.

Column: 41598_2020_75264_MOESM2_ESM.xlsx-Sheet1-Unnamed_2
Caption: Supplementary Information 2
Genes (1765): CDKN2AIP, CADM3, UBR4, HOMER3, VDAC2, ELMO1, KCNMA1, TNXB, NCOR2, MYO18A, KAT7, ATRX, CAMKK1, CPLX2, CCDC93, PTPRZ1, AHCYL2, NUCKS1, IQSEC1, LRRC47, CMTR1, TMEM151B, NF1, BAZ1B, INA, ZFYVE19, RALGAPB, IKBKG, R3HDM2, VGF, APOE, KRI1, CCM2, VPS45, PITPNM1, CUL9, NKIRAS2, PRDX5, CCDC92, ANLN, SGIP1, PCK2, HSPA12B, TMEM121B, TBCK, VSNL1, ATP1A2, PRKAG2, CDC42BPA, JPH1, PRR36, IFNGR2, TMF1, EP400, MTMR14, NGFR, CLCC1, BZW2, TMED8, NUP160, EIF4G1, ARHGAP5, CCDC120, SLC4A1AP, DLGAP1, PIK3C2A, BAIAP3, LUC7L2, DLGAP4, TNC, SON, PLXNA4, SMAP2, TMEM74B, EIF4B, PBDC1, SCAP, ALDOA, SLC39A10, FASN, GNL1, HNRNPLL, GLCCI1, PCDH7, NIPBL, GPM6A, BCLAF1, USP24, SASH1, APBB1, WDR37, FGF13, PITPNM3, BSG, SCRN1, XRN2, ABHD17B, SLC9A1, RALBP1, RMDN3, CBX3, TRIM3, STK11, PAK1, MINDY1, DOCK7, GEMIN5, DENND5B, SERPINB2, KIF1B, RAPGEF2, TPI1, SRSF11, ILF3, GRAMD1B, DNAL1, KPNA3, NUFIP2, EIF2B5, BCL9, CCT5, TBC1D31, EVL, DPP10, STUB1, CHD2, ADCY9, YAP1, TMEM163, RALGAPA1, JPT1, MLIP, SLC32A1, DOCK3, PHACTR4, NALCN, FARP1, YWHAG, CDAN1, SLC16A6, WDR47, HRH3, MTCL3, VRK3, PLCL1, PSMD1, PDE4A, HABP4, ROCK2, SCRIB, PYGB, CDKL5, SBF1, RCAN3, PALMD, SYNE1, GPR162, USP9X, TCOF1, WDR44, SHF, BORCS6, CACNG4, JPH3, PTEN, SPAST, AAAS, NRIP1, CNR1, SRRT, GJA1, TRIM66, PITPNC1, SYAP1, STMN3, LINGO1, LMTK1, RSF1, MDC1, ARHGEF2, CAP2, PLEKHA7, TOMM20, ATP2B3, CTIF, APEH, SLU7, TMEM184B, UBL3, CACNA1C, SYBU, AHI1, ARPP19, UBQLN2, SLC6A17, NEMF, DACT1, MIEF1, OGFR, PRKRA, RBSN, PLPP3, TGFB1I1, OSBPL8, NUP155, RNF214, PNN, GRIN2B, FRMPD4, TMCC1, MAPRE3, SIK3, GRM7, SLC17A7, HGSNAT, SLC6A9, THRA, IMPA1, PKP4, KDM5A, KDM5C, TRIO, TMEM108, STXBP5L, AKT2, MAP3K10, TTC3, CLMN, IQGAP2, PTK2, DNM1L, SLC24A4, DDHD1, HNRNPU, GTPBP1, CTTN, CAVIN2, CKB, RANGAP1, SIRT2, GCLC, COMT, WWP2, SLC2A3, RUNDC3A, ATXN2, OSTF1, CCZ1, WFS1, DNAJC17, BCKDK, TMPO, RLIM, DNMT3A, SYT1, RNF20, BCKDHA, NHERF1, ARHGAP44, COL14A1, G3BP2, SNTB2, TAF12, RETREG3, PRPF38A, SOD1, VPS26B, FMNL1, ZNF638, THOC2, ATP1A1, ATCAY, CNOT3, TPH2, SEC14L2, PRKCA, DZANK1, PIP4K2B, CIT, EPS15, NPM1, CHL1, SLC4A4, CADPS2, STUM, COTL1, PCLO, DYNC1I1, CDS2, OGFRL1, TIAM1, RAB11B, MGRN1, MAPK3, WDR11, DDA1, SP3, AKT1, SLC6A7, REPS2, STXBP5, SLC39A3, PRR12, RPL6, DGKI, ANKIB1, MYH10, NRGN, MIB2, CDC26, MRTFB, RAP1GAP, ITM2C, RETREG2, KATNB1, ABCF1, SERINC1, NSUN2, ADGRB2, ASPSCR1, CWC22, WIPI2, EHD2, RPRD2, NDRG4, BORCS5, SEPTIN5, GMPS, NOP58, NWD2, UBE2J1, CAMK2D, CPLX1, SLC20A1, PDIA6, DLG2, RGS12, ZFHX3, EMB, SLC35G2, SLC30A3, ANKRD17, MYL12A, SNX11, PRKAA2, ADCY6, ARHGEF17, CNKSR2, YBX1, PPFIA3, FUNDC1, SCG3, SLC8A1, SSH2, CYFIP1, PLEKHA5, ADGRB1, LRRC8B, GPR158, FEZ1, SH3PXD2A, LRRTM4, RYR2, ARFGEF2, ITSN1, SSRP1, NCBP1, ABI2, BMPR2, DCLK1, TUSC1, MCRS1, ARHGEF7, MSH6, PSMD9, WDR26, FUBP1, VPS26A, FAM76A, TANC2, ELFN2, MTMR2, CNP, KCTD4, CMIP, TLE3, GATAD2B, HNRNPA1, PHF8, NSMF, SMARCA2, HINT1, STIM2, TAMALIN, GPR22, DKC1, PTPRR, NMT1, RTN4, ARHGEF12, AVL9, EPB41L1, SLC38A1, CARS1, CCNL1, ZFR2, EIF3G, TBC1D10A, PARG, LMNA, DMXL1, SHISA6, SIPA1L1, PNISR, RIN1, ARFGAP1, MON1A, SPTAN1, RABGEF1, HTT, CIC, TMEM87A, SMN1, PRCC, STAG2, PI4K2A, WRNIP1, NSF, PKN1, PSD3, APC, ZHX1, CLASP1, HDGFL2, BASP1, CDR2L, ABLIM2, PRPF3, PPP1R9A, PRKAR2A, TANC1, DNM1, TNRC6B, PHRF1, KCNH7, AKT1S1, GUCY1A2, TRIM46, TIAM2, LENG8, BIN1, MTMR4, GIGYF2, BYSL, CEP250, GAD1, PFKL, RAPH1, SPECC1, PIP4P1, FOXK1, TMEM151A, GRIA1, CAVIN3, RUSC2, RBM17, UBN1, SYTL2, STMN2, GRIN2D, ANK3, GNAS, MAP1S, IRF2BPL, RGS14, NBAS, TTYH1, TOM1, CACNB1, CCDC12, GAK, ZRANB2, SLC2A13, NMT2, NOP56, FAM234B, RADIL, CAMK1D, LCMT1, REEP1, GPRIN3, BCL11A, OXSR1, SLC1A3, TJP1, HECW2, KCTD12, DNAJC7, NRP1, SMPD3, RALY, GSK3B, PLEKHA6, AP3B1, SPEN, RRAGC, PPP1R12C, PTPRA, CCDC88A, ACOT1, KCNC1, PPP1R12A, PPIG, PDE4B, CALCOCO1, TSPAN17, BRD9, TRAF3, SLAIN2, GARNL3, BSN, CALM1, G3BP1, RAB3B, PSPC1, BPTF, KCTD8, MCF2L, PGM2L1, TAGLN3, GOLPH3, IWS1, SLC25A46, EFL1, ARL13B, RAB8A, FSD1, ABCD2, PLEC, ATP2B2, BCL11B, SUCLA2, PSMB1, LPIN2, PRKCB, TRIM9, ZMYND8, CHMP7, PCDH8, FOXK2, BLVRA, SH3GLB2, SNW1, NUDT11, SYNRG, ATP8A1, PIANP, MAPK10, USP20, PPP1R9B, SEC22B, LCP1, NECTIN1, PPP3CA, PRKAB2, USP35, MYCBP2, SCN1A, SPTBN4, LIMCH1, MLC1, HPCAL1, GLUL, YIPF1, CACNG2, SLC4A8, MICAL3, CEP76, RRP12, RAB3C, FAM219A, DST, TRIM8, SRPK2, CARHSP1, CDK18, ZYX, KCNJ11, GOLGB1, PML, BUD13, PCYT1A, MXRA7, H3C6, PWP1, MAP7D1, NUAK1, OSBP2, TFIP11, DDX20, PACSIN3, NUP98, PURA, DMWD, MDH1, TMEM185B, BLTP3A, EPS15L1, YWHAE, BAIAP2, TNIK, TASOR, ADGRL3, SRCIN1, PLCD1, ATP2B4, SPTB, ASB3, NUMBL, PHLDB1, PRKAR2B, DYNC1H1, AP2A1, PDCD4, PRKAR1A, SLK, ACBD5, PNCK, MAST1, AKAP8, MPRIP, PDE11A, SHISA7, PAK2, MYO5A, SMIM13, PPFIA2, TBC1D17, UTRN, AP2B1, ADD3, NEFM, CLINT1, BRSK1, TCP11L1, LMO7, RIC8A, SLC9A6, SRGAP2, SYNM, XPO1, CCNY, PRRC2C, GPRIN1, SCG2, TRIL, PUM2, BCAS1, SUB1, VDAC1, PREX1, EDC3, TTC7B, CAMSAP3, AARSD1, PCNP, ARMCX3, BRAF, VCAN, GMFB, GCLM, SNTA1, KIF3A, AFDN, RNMT, RAPGEF1, PCBP2, MINDY2, PARP14, CTNND1, FMNL2, CBX5, TCEAL5, NACA, RPS27, ZBTB20, SRSF10, SCAF1, EPB41L3, FAM186B, CANX, OTUD7B, NLGN3, PMM1, DNAJA1, UCKL1, STX7, GRK2, PPP1R1B, FMN2, ZFP37, PRKACB, PPM1H, PGAM1, BZW1, SRSF5, PPIP5K1, ILDR2, UNC13A, RGS7, SIN3A, RBM14, RHOT1, SHANK1, UHRF2, PIKFYVE, HK1, STRN4, TUBB2A, NAPG, USP47, DLG3, SNAP23, SLC7A14, ATL1, SEPTIN8, SLC4A1, CRK, CAMKV, MACF1, STK32C, EBAG9, UBE2O, TDRD6, KCNA4, SLC1A2, WAC, LRRFIP2, CTNNB1, GTF3C4, EPB41L2, TARDBP, DIXDC1, GABBR1, PIK3C3, ZC3H13, GOT2, HSPA12A, ARFGEF3, BRAP, PNPLA6, PI4KA, XKR4, RIMS2, CKAP4, DBN1, NFIA, NOP14, CSRP1, CLVS1, DLGAP2, PRICKLE2, GFAP, STARD7, EIF4G2, DNM3, GRM2, SYNJ1, MTDH, ISLR2, PSEN1, PSMB7, LYST, CNTNAP2, TYRO3, NR3C2, ARL3, PPM1E, MATR3, SNPH, SLC7A2, SPTBN1, FXR2, MTCL1, TSR2, VMA22, STRN3, ARRB1, ZDHHC5, PRKAB1, PARD3B, PALM3, DTNB, ASTN1, AGFG1, SLC4A2, SNAP25, ACBD3, ANTXR1, PROX1, VPS13D, PAG1, CEP170, TADA3, STMN4, DMXL2, KMT2D, RAP2B, ITGAV, GPR155, CXADR, BCAN, PCDH1, PACSIN1, OPLAH, TUBB1, WDR20, IMPACT, PLCL2, VCPIP1, RPL22L1, CERS2, DEK, ABL2, PGBD5, MAP1A, NLGN2, SETD7, YTHDC1, SRSF6, MPP2, VPS4A, DCAF10, SCN1B, SLC6A15, ARHGAP21, NAA10, SMARCC2, USO1, SLC12A2, MAP4, PHF2, NRCAM, H1-10, PACS2, TCP11L2, OTUB1, TTC9B, KIF1A, CADM4, HDGF, RIMS1, HEBP1, UBA2, AKAP5, ATP6AP1, TRIP12, SNX2, PFAS, TACC1, POGZ, VPS51, KIF13B, CLCN2, GABRA3, RSPRY1, HEPACAM, CHCHD3, GPR37L1, PEX19, LEO1, TFPT, DHX9, PCGF6, SFR1, RASAL2, ESYT2, ACLY, MARCKS, CHGA, ASAP2, DYNC1LI1, NCOA1, EDC4, LMTK2, CACNG3, TRAPPC8, KIF21B, MUL1, SCAF4, SPARCL1, LRP4, ACE, CRY2, GJC2, TAOK1, PSD, CDH10, MAP3K13, KCNA1, UBC, SLC12A6, SNX12, HID1, PPP2CB, NCOA5, PHKB, RERE, GNAO1, STMN1, SGK3, PTPN12, HSPBP1, CD2BP2, MAP6, ARPP21, OXR1, SYT11, RANBP3, XPR1, PLXNC1, VPS53, GPN1, TSC22D4, GABBR2, TEPSIN, CEP170B, IRS2, SGTA, CCDC136, SORBS2, DIS3L2, PDS5B, TPPP, TLN1, EHD1, KSR1, ASAP1, ADCY2, WDR41, EXOC6B, RTN1, CCP110, PAFAH1B2, LSM12, ANKRD34A, EHD3, TLN2, EIF3B, RBM39, TBC1D10B, SYN1, MEPCE, SCFD1, FBXO41, SLC1A4, PRKCE, TBC1D15, PHYHIPL, NEDD4L, HDLBP, ZC3HC1, ZBTB11, CX3CL1, TIPRL, AGAP2, PPP1R11, TRA2B, GNG2, ELAVL2, SACS, SLC9A7, SYT4, YWHAQ, HSPA4, OSBP, ITFG2, HACD3, DLGAP3, CACNB4, TSC2, TCF4, ARHGAP20, PDE8A, CSDE1, HNRNPC, TRAPPC9, MAP2K1, CTNNBL1, DNAJA3, PTK2B, NKAPL, PPP1R1A, ACTB, RABL6, RBMX, TWF1, GDA, PGRMC1, PCBP1, NDRG2, ARID1B, TMOD2, THUMPD1, CROCC, PKP2, SLC12A5, ASXL3, NPEPPS, GRM1, ALYREF, ELAC2, FAM171A1, ANAPC1, ZC3H18, ATP6V0A2, RAB39B, EEF1D, SLC16A1, PHACTR3, TUBA1A, SMCR8, KCND2, SLC25A4, REPS1, HUWE1, PRKCD, HNRNPUL2, LARP4B, PRPF40A, ARHGEF11, SIPA1L3, NUDT3, CACNG7, CCDC25, KCND3, SYNPO2, ZZEF1, TNS3, PEBP1, SLC39A6, CTNNA2, BNIP3L, GGA3, VPS37C, MYH9, CLIP3, EIF3C, MEF2D, FSCN1, VPS13A, TNIP1, PDE2A, MAP7D2, LRBA, TRAPPC10, RB1CC1, NEK1, ADGRB3, LAMTOR1, SLC7A4, UBE2E2, FNBP1L, WIPF3, CFL1, RER1, DENND1A, HNRNPL, FAM169A, POU3F4, PUM1, API5, CCNYL1, PI4KB, EFR3B, CADM1, PPP4R4, SFSWAP, FLOT1, ZSCAN18, RAB3GAP2, METTL26, LARP1, EIF4G3, USP10, CAVIN1, DDX46, HCN2, SYNPO, TRIM28, HCN1, GRM5, CLNS1A, ABR, SNIP1, FKBP1A, PDAP1, SCYL1, MTA1, RPS6KA5, RNF146, SCN2B, SLC7A6, MARCKSL1, HSP90AA1, WAPL, PLEKHG5, DNAJA4, KIF26A, PHF24, TPRN, CLEC2L, RBM10, EML1, DAAM2, TRMT1, FNBP1, MTPN, RANBP2, GRIP1, RAB11A, TNS1, AP4E1, YY1, HSP90B1, VCAM1, SDE2, DDN, KALRN, CDC42EP4, L1CAM, SV2A, NUCLEOLIN, AP1G1, DOCK9, USP4, CSNK2B, RGS19, TMCC2, DENND4B, SPIRE1, PGM1, CHRM2, RASIP1, DHX29, BCAS3, ACACA, NCOA7, LIN7A, SH2D5, KCNB1, RPTOR, AKAP12, HSPH1, SEPTIN7, GIT1, BRSK2, FBXL20, CLASP2, PEX5L, PRPF40B, CYB561, TAF4, ANP32B, CDC42BPB, REEP2, MAP9, SLC23A2, FAAH, RPRD1A, CDC23, PPME1, AP3D1, MINK1, SHANK3, ALAD, ATP2C1, SRGAP3, KCNAB2, TMEM94, KIF5C, PIP5K1C, SLC46A1, SHROOM2, DGKB, PHIP, TMEM25, KLC2, APLP1, SLC24A2, CENPA, EVA1A, GRIN2A, DPYSL2, AKT3, ACTN4, EXT1, RTN3, PPHLN1, MYOT, FAH, GRM3, VAMP4, EEFSEC, FGF12, PTPRN2, CCSAP, ANKRD13D, CLIP2, RCBTB2, PRRC2B, LGALSL, BNIP3, MLH1, BEGAIN, PSEN2, SIN3B, SLTM, UNC79, TUT7, USP8, DAB2IP, S1PR5, PDCD5, PTPRN, TCEA1, CNOT12, NOVA1, PITPNM2, CDH6, TOP2B, BCR, OGA, STIP1, DOCK4, SNAP91, CASKIN1, MLF2, DYRK2, NACAD, SNX15, OPALIN, VANGL1, SPATA2, PRPSAP1, DYNC1I2, ZFPM1, HDAC4, TMEM132E, OTUD7A, MTSS2, CACNB3, HSPB1, ARHGAP32, SNX16, UCHL1, ACTL6A, ENO1, FAF2, JAKMIP2, FAF1, CDK14, PPIP5K2, WBP11, CRMP1, PSMA3, MAP2K4, SYT7, SYT12, HSPA4L, GRIPAP1, EIF3F, SLC6A11, ADD2, HDAC2, GOLGA3, RIPOR1, FBXO2, MBD2, KBTBD11, AAGAB, MIOS, CDK11B, PLLP, AAK1, ARHGAP39, HMGN1, TTC39A, LAP3, MFSD6, BCL2L13, LDHB, TBC1D5, GGT7, NPY1R, NTSR2, DSTN, SRSF7, LMNB2, SF1, OCLN, NCBP3, GFPT1, THRAP3, FRY, MAPKAPK3, PDE4D, C2CD2L, CAMK2B, HMGCS1, MIGA1, EIF5B, SEZ6L, FAM171A2, KCNQ3, ACSS2, PLCH2, PRR7, CHERP, ATXN2L, GAL, STK4, GDAP1L1, HIVEP2, NUMA1, PLP1, MAP2, NCAM1, SNX17, GBA2, SRSF1, GPSM1, MFF, LMBRD1, UBE4B, CDH8, KIF21A, FBXO4, CAMSAP1, SPAG9, BRK1, METTL16, PALM2AKAP2, MTX3, ATP1A3, PRRC2A, CCDC177, TBC1D7, CAMSAP2, PURG, APBA1, NEDD4, SNX24, CADPS, GRIP2, NTRK3, DACT3, SLC4A10, GPM6B, ERC2, ANO8, GREM2, NAA38, NUP62, ARHGAP12, PACS1, TRIM33, EEF1A1, REM2, UCHL3, GAP43, GNG12, GAPDH, ZEB2, WNK3, SYMPK, MAP1B, CACNA1A, PGK1, KCNIP4, SPEG, HMGA1, STAMBPL1, MAST3, IGSF9B, ACTR3, PDHA1, GPATCH8, NSFL1C, CHGB, SYNPR, SLC4A7, ATP6V0D1, ZBTB7A, EPN1, SCN3A, RBM25, HNRNPDL, ACAP2, DNAJC2, SRSF2, VAMP2, DNAJC6, SH3KBP1, PGM2, GNG3, PPP6R2, ELAVL4, BAG6, MADD, MAPT, HOOK3, RAP1GAP2, SRRM1, PRRT2, PSIP1, EIF5, WDFY3, ARHGAP1, DNAJB2, STK39, PALM, NEFL, EPM2AIP1, MBP, MPHOSPH8, DPYSL3, LYSMD2, SEMA4D, TALDO1, RBBP6, CCDC85A, SYP, EML2, RASA2, PPP6R3, ULK2, VPS4B, HEPH, ELOA, USP14, ATP6V1B2, DPY19L1, PPP1R14A, YWHAZ, TMX1, PLPPR2, NECAB2, PRPSAP2, USP39, AMER2, CASC3, CHMP6, KCNK1, UBAP2L, SYNGR3, EEF1B2, COPE, SMARCA5, EHBP1, DNAJC5, CEND1, ARHGEF28, SLC7A8, ARMC10, TXNL1, NRDC, GAS7, AHNAK, SVOP, MAPK4, RBM26, STIM1, CNTNAP1, VCL, NRBP2, NEXN, NOLC1, TACC2, STX1B, SYNGAP1, UBXN6, TRMT10A, SSTR2, VCP, DOP1A, TLCD3B, SMARCC1, LRRFIP1, SNRNP200, DRP2, DCPS, RELL2, CNNM1, HECW1, RASGRF1, LRFN1, RAB3A, CHM, SRRM2, HNRNPK, CACNA1E, MOBP, PFKM, STARD10, SAMD14, ARHGEF6, ARL2, DLG1, STRN, LPAR1, AQP4, GPCPD1, KCNQ5, CHMP2B, FRMD4A, SV2B, PCBP4, CDH9, NFASC, TLE5, SCN3B, RICTOR, PDE8B, SOWAHC, PRMT3, PPP1R3G, MPP3, SNX29, PPP1CC, EPN2, NAA15, DGKG, ADD1, KIFAP3, LHFPL3, SH3GL3, CAMK2G, RFX3, KIF2A, RPH3A, MAPK8IP3, CAMK2A, FAM131B, SLC11A2, CSPG5, CBARP, IQSEC2, ZFYVE9, SRP14, VPS13C, C2CD5, ZMYM4, TUBB4A, FAM171B, TMUB1, CPNE6, NANS, HYCC2, STX17, SUGP2, KHSRP, GPS1, CTNNA1, RBM15, PCM1, SNX14, PSMD4, SIRPA, SOS1, ABLIM3, RAB1A, NAXD, NAP1L4, UBE2E3, RRAS2, EEPD1, SERBP1, ADCY1, OSBPL11, PLPPR4, SARM1, SLC4A3, ADGRL1, ARHGEF26, FBXL4, ALDOC, THY1, WDR48, SEC23IP, MAG, SEC62, YTHDC2, RASA3, ZBTB16, SRF, CLDN12, PTGES3, XRCC1, RBM15B, HTATSF1, IGF2BP1, GIT2, MTMR7, DENR, RPS17, ARFGEF1, SMC3, ADH5, CAMKK2, CAAP1, PTDSS1, PAXBP1, NDEL1, PPP1R7, NRSN2, CACNA1B, MPDZ, ALS2, KIAA1217, BAD, MECP2, TTBK1, SPTBN2, SYN2, CERS4, NDRG1, PDPK1, ISCU, SIPA1L2, BSDC1, GPHN, CAND1, CTNND2, SNN, PKM, SYN3, CCAR2, CHRM4, RPS3, ZSWIM8, ZFR, MT-CO2, NDRG3, PLPPR5, RABGAP1, MTFR1L, KLC1, CLVS2, MYRIP, TPM1, HERC1, INF2, KCNQ2, WDR7, PURB, NCDN, CLDN11, DMTN, ADAM22, UBE3A, ARHGAP23, CACNG8, TJP2, TRIM44, CARMIL2, SAFB, NEFH, NBEA, PGRMC2, MACROD2, PARD6A, PCSK1N, DBNL, RPLP2, CTR9, LRRC8A, KCTD16, ACIN1, USP5, RPL37, ARGLU1, STRIP1, PTBP2, PNMA8A, RIMBP2, TOM1L2, UNC5C, RCSD1, SEC31A, NSRP1, MON2, DOCK5, USP7, ERMN, KCNH1, SKIC2, KCNC2, CLTA, DAPK3, STT3B, PRRT3, WDFY1, GPRASP1, DYNC1LI2, RPS6KC1, NOS1AP, DNAH2, PPP1R2, PPP2R5D, SF3A1, PLPPR3, AFTPH, DTD1, KCNA2, SLIRP, THUMPD2, WDR17, ADRA2A, CHD4, SCN2A, UBA1, PPP3CB, NCAM2, CLTC, SPART, PNPO, TNS4, USP34, TEX2, FGFR3, HSP90AB1, CHRM1, SEPTIN4, GOLIM4, U2AF2, ATP2B1, STK26, RSRC2, PRP4K, RAB3IP, UNC80, PHACTR1, AP1S1, FNBP4, DCAF6, SLMAP, HSPD1, ABLIM1, LARP7, HNRNPD, LRRC7, ARC, PARD3, MCOLN1, NAPA, VPS35, LSAMP, PIP5K1A, TNR, SRPK1, CASK, MACO1, GORASP2, TRIM32
